Paper: PMC11082991
Source: Rummagene, which extracts columns of genes from supplementary tables. Genes are given as human symbols even where the study used another organism, and not in the table's order.

Column: cancers-16-01626.nxml-Table_1-Immune_Biomarker_Official_Gene_Symbol
Genes (26): INHBA, KIF2C, EPCAM, TIGIT, PSMB8, SDC1, STC2, NT5E, NUSAP1, FN1, IFT25, COL3A1, PPARG, ACTA2, ACTC1, IGF2BP2, TLR3, EPHA3, PDGFRB, SLC9D1, LCN2, ACTN1, TPM1, DZIP1, JAM2, IGFBP3
